Paper: PMC9627211
Source: Rummagene, which extracts columns of genes from supplementary tables. Genes are given as human symbols even where the study used another organism, and not in the table's order.

Column: Table_1.docx-1-Supplementary_Table_2_Variants_identified_from_clinical-exome_sequencing
Caption: known gene that can cause gastrointestinal defects and immunodeficiency syndrome 2 (OMIM: 619708) ( **Supplementary Table 2**)  Click here for additional data file
Genes (41): TRPV4 ZNF687 LRRK2 PCDH15 COL6A3 PI4KA JAK2 SLC12A3 HOGA1 DIAPH3 PDE11A LARS1 ATP2B2 ABCA1 TTN CP TWNK EDNRB SEC24D DNAH1 COL3A1 COL2A1 BCL3 SYT2 TNXB DCTN1 EP300 CLCN1 PLEC NCF4 CCM2 ZNF750 PSMB9 COL6A1 WNT10A USH2A RECQL4 SLC9A3 SMARCAD1 NUP214 PRF1
